Gene lists read by software from the paper's tables and supplementary files (Rummagene). Names were converted to human gene symbols, whatever the organism studied; row order is not kept.

Genes (19): ANKRD18A, CDKN1A, FAABTP, FABP4, FAT1, FCAMR, GNA12, KRT18, KRT8, LPL, MACROH2A2, ME1, PRAMEF10, SATB2, SERPINB8, SULF2, TMEM154, TP53I3, ZMAT3
Column: hep-77-1287-s001.docx-2-Gene

Genes (18): APOF, CD82, CENPV, DNAJC12, ECE1, NUDT13, P4HA1, PACSIN3, PDIA5, PELI2, PTPRD, RBMS1, RGS5, SLC16A10, TCF7L1, TNIK, UHRF2, VIL1
Column: hep-77-1287-s001.docx-2-Gene_1

Genes (20): ACLY, ANKRD18A, ANKRD18B, DDB2, DEFB1, FAABTP, FASN, FAT1, HMGCS1, MAMDC4, ME1, MEAF6, NSDHL, PDE11A, PTPN11, SATB2, SQLE, TARBP1, WDPCP, ZMAT3
Column: hep-77-1287-s001.docx-4-Gene

Genes (19): APOF, C8A, C9, CD82, DIPK2A, DNAJC12, IGF1, IGFALS, MYOM1, NUDT13, P4HA1, PC, PHF8, PTPRD, SERPINA1, SERPINA3, SOCS2, TENM3, TIMD4
Column: hep-77-1287-s001.docx-4-Gene_1

Paper: PMC10026963
